Paper: PMC4575259
Gene lists read by software from the paper's tables and supplementary files (Rummagene). Names were converted to human gene symbols, whatever the organism studied; row order is not kept.

Column: v1.xml-Table_1-GENE
Genes (22): CDH6, SEMA6A, KCNT2, PPM1E, CACNG3, PVALB, RCAN2, MPZL1, SEMA3E, CNTN4, SCUBE1, FLRT2, NDRG4, CADPS2, SYT4, SLC8A1, NR0B1, NETO1, KCNA1, ACKR3, SV2B, ADAM23

Column: v1.xml-Table_2-Gene
Genes (10): SLC8A1, SV2B, COL21A1, ACKR3, SAP30L, ADAM23, MPZL1, PVALB, KCNT2, COL12A1

Column: v1.xml-Table_4-Gene
Genes (7): SAP30L, COL21A1, SV2B, MPZL1, COL12A1, SLC8A1, PVALB
